Paper: PMC8036551
Gene lists read by software from the paper's tables and supplementary files (Rummagene). Names were converted to human gene symbols, whatever the organism studied; row order is not kept.

Column: ijms-22-03375.nxml--GRK_Subtype
Caption: of the established roles of GRKs in different types of cancer is summarized in **Table 2**  An overview of established roles of GRK isoforms in various types of cancerGRK2GRK2/4GRK2/5/6GRK2/6GRK3GRK4GRK5GRK6GRK1/7
Genes (5): GRK3, GRK6, GRK5, GRK4, GRK2
